Gene lists read by software from the paper's tables and supplementary files (Rummagene). Names were converted to human gene symbols, whatever the organism studied; row order is not kept.

Genes (10): HSP90AA1, MTOR, RPL23A, RPL37A, RPS18, RPS24, RPS28, RPS4X, UBB, UBC
Column: mmr-17-03-4467.nxml--Gene
Caption: α family class A member 1 (HSP90AA1), RPS28, RPL37A, RPS24, RPS4X, RPS18 and UBB (**Table I**)  Top ten genes with the highest degree of interaction in the protein-protein interaction networkUBCRPL23AMTORHSP90AA1RPS28RPL37ARPS24RPS4XRPS18UBB

Paper: PMC5802222
